Gene lists read by software from the paper's tables and supplementary files (Rummagene). Names were converted to human gene symbols, whatever the organism studied; row order is not kept.

Genes (12): KIF13A ARL8B KIF3A KIFC2 NDE1 NDEL1 PIP4P1 DYNC1I1 KIF3C KIF5B KIF16B RILP
Column: cancers-17-00043.nxml-Table_1-Vesicular_Trafficking_Machinery

Paper: PMC11718918
